Paper: PMC12358836
Source: Rummagene, which extracts columns of genes from supplementary tables. Genes are given as human symbols even where the study used another organism, and not in the table's order.

Column: pnas.2415008122.sapp.pdf-28-Unnamed_0
Genes (8): AQP1 AQP2 AQP3 AQP4 AQP5 AQP6 AQP7 AQP8
